Gene lists read by software from the paper's tables and supplementary files (Rummagene). Names were converted to human gene symbols, whatever the organism studied; row order is not kept.

Genes (6): LGALS8 COG5 MRI1 FBXW7 CYP2E1 AARS1
Column: Table1.DOCX-0-Gene
Caption: Click here for additional data file

Paper: PMC9877348
